Paper: PMC4592385
Source: Rummagene, which extracts columns of genes from supplementary tables. Genes are given as human symbols even where the study used another organism, and not in the table's order.

Column: v1.xml-Table_2-Marker
Genes (7): CD1D CLEC11A IKZF1 KCNK12 KRAS NDRG4 PRKCB
